Paper: PMC6617567
Source: Rummagene, which extracts columns of genes from supplementary tables. Genes are given as human symbols even where the study used another organism, and not in the table's order.

Column: dddt-13-2249.nxml--Gene
Caption: PCR (RT-qPCR). The forward and reverse primers of the target genes are listed in **Table S1**  cDNA target genes and primers used for quantitative real-time PCRβ-actinZO-1OccludinTNF-αIL-1βIL-10SHPCYP7A1CYP8B1BSEPFgf15
Genes (6): ABCB11 CYP7A1 CYP8B1 IL10 NR0B2 TJP1
